Gene lists read by software from the paper's tables and supplementary files (Rummagene). Names were converted to human gene symbols, whatever the organism studied; row order is not kept.

Genes (5): CMC1, CMC2, CMC4, COA4, TTR
Column: materials-06-04198.nxml--Precursors
Caption: Figure 3 shows the Freundlich adsorption isotherms of different chitosans for Zn2+ ion, and **Table 3**  Freundlich isotherm parameters for adsorption of Zn2+ by different chitosansCTSCMC1CMC2CMC3CMC4CMC5CMC6

Paper: PMC5452647
